Paper: PMC8674758
Source: Rummagene, which extracts columns of genes from supplementary tables. Genes are given as human symbols even where the study used another organism, and not in the table's order.

Column: Table_2.docx-0-Gene
Caption: genes including IL1β, IL8, IL6, CCL4, CXCL2, CXCL3, IER3, SERPINB2, and TNFAIP6 (Figure 2B, **Supplementary Table 2**)  Click here for additional data file
Genes (96): ACSL1 ADORA2A AMPD3 AMZ1 ATP2B1 B4GALT1 BID BTG2 CCL2 CCL20 CCL3 CCL3L1 CCL4 CCL4L1 CCL4L2 CCRL2 CD180 CD274 CD80 CD83 CES1 COXFA4L3 CSF1 CXCL1 CXCL2 CXCL3 CXCL8 CYP27B1 DENND5A DRAM1 EDN1 EHD1 G0S2 GEM GPR35 GPR68 HCK HIVEP2 HLA-DQA1 HMOX1 HSPA1A HSPA1B ICAM1 IER3 IFIT2 IFNGR2 IL1A IL1B IL6 IL7R INHBA IRAK2 IVNS1ABP KDM6B KYNU LIF MAP2K3 MAP3K8 MFSD2A MORC3 MSANTD3 MSC MTHFD2 NAMPT NCAPH NCF1 NCK2 NFE2L2 NFKBIA OSGIN1 PDE4DIP PDK4 PIM1 PPP1R15A PTGS2 RILPL2 RIN2 RNF144B SDC4 SERPINB2 SLC2A3 SLC2A6 SLC7A11 SOD2 SQSTM1 STX11 TNF TNFAIP3 TNFAIP6 TNFSF15 TNIP1 TRAF1 TRAF3 TREM1 USF1 ZC3H12A
